Paper: PMC2762391
Source: Rummagene, which extracts columns of genes from supplementary tables. Genes are given as human symbols even where the study used another organism, and not in the table's order.

Column: v1.xml-Table_1-Genename
Genes (12): ARID5B, DDC, IKZF1, KCNE4, KCNMB2, KRT85, OR2C3, PARD3, RYR2, ST6GALNAC3, TIGAR, ZNF230
